Source: Rummagene, which extracts columns of genes from supplementary tables. Genes are given as human symbols even where the study used another organism, and not in the table's order.

Genes (1829): GOLIM4, DAB2, STXBP6, FOXJ2, TLR4, ERBB2, C5orf34, GRINA, NUF2, RAB8B, EHD2, TPRG1L, LRPPRC, HECW1, MT2A, DNAJB4, FAS, ACVR1, BOC, STRIP2, CNIH3, DNMBP, DHX40, NRG1, H2BC12, ATG9A, DMAP1, STAM2, DUSP12, SOX2, FURIN, CCDC149, PAK1IP1, RRAGA, PLEC, RTN4, PGPEP1, CCNG2, PPARD, BTD, PAK2, PPP1R15A, FSD1, KIAA1671, FANCI, ORC6, ASPH, STX7, MRPL50, EME1, CCNYL1, DNER, DNAAF11, MYORG, GREM1, HCFC1R1, LTBP1, C11orf68, AKTIP, PLEKHB2, NRGN, SERPINE1, ARHGAP21, ARHGAP35, FOXD1, PCDH10, SPRED1, PDLIM2, TGIF1, SMARCAL1, SPIRE1, SNRPE, MYNN, SASH1, KRT18, PCGF1, PINK1, CBX6, MOXD1, PRKCB, SYNC, EIF3E, CENPK, TADA2B, KLHL13, AP2M1, IRF1, FXYD7, SRGN, MRPL42, ZBTB20, MOCS2, MTREX, PRKCD, JOSD1, CLSTN1, EVA1B, PHLDB1, ATP8A2, NCBP2AS2, SERINC2, RBMS2, SSPN, F3, RPS7, TBC1D10A, MGAT4B, MTMR11, P4HA1, IL4R, OPTN, RANBP1, MED15, SLC1A5, MSRA, HYI, CHMP4A, SIAE, SFXN3, TRPC4AP, TACC1, HTRA1, BRI3, HERC4, TRPS1, ZFYVE1, EHD1, MAP3K9, B3GLCT, GPC1, PMS1, MECOM, CD68, TTYH1, MROH1, PFKFB4, LARS1, CPEB4, CHPF, KPNB1, EPHA4, PINLYP, SIK1, TOM1L2, HBG2, SMARCA2, RAB34, FBXL17, SPIN1, MB21D2, JAG1, ST3GAL1, ERBB4, TMEM254, ACTR3, MEST, AK5, PPP2R3A, CEP83, EEF1A2, B4GALT2, MVP, UBAP1, SMC4, NGDN, SAMD4A, PRRX1, QSOX1, ENTPD6, RABEP2, ADAM9, TPCN1, CCN1, IGFBP6, H4C11, NIBAN2, TMEM9B, FASTKD3, F11R, ANP32A, BTBD10, LHFPL6, TRIOBP, ENC1, MATK, ABR, INO80D, SLC16A3, GALNT10, TRAM2, ARRDC2, NADK2, ARHGEF10L, CEP170B, IRF9, MYO1B, EGFR, RAD51AP1, NCOA6, NABP1, WDR12, ZNF669, CD151, ARPP21, H2AC20, TMOD3, ZBTB38, MYBL2, WDR43, RIN2, ABL1, ITPKC, POU3F3, STAM, STS, SERPINE2, CCNT1, ATL3, BHLHE22, AHR, CDC42SE2, PLXND1, BCAR1, TNC, TTK, FTH1, GLIS2, ITGB8, CDK6, PALB2, MRPS23, CLIP2, CAMK2D, NME1, LXN, NAE1, CYLD, PPFIA4, GNA12, BRCA1, SLC9D1, DDX18, MKNK1, POLE2, GSAP, RBMX, AHCY, OSBP, DBF4, SKI, PTPRK, CDK1, NPM1, MYL6, WDR1, BCL7C, SERINC5, SLC2A1, PITHD1, PCDHGB7, CSAD, WNT5A, HIPK2, SDC3, TEP1, MDGA1, PLEKHM2, MINK1, LDAF1, SIPA1L3, SLC20A2, ELL2, PITPNA, EPRS1, ZNF572, MBOAT7, BLTP1, CNBP, ENTPD7, MICAL3, PXDC1, MCM2, SMAD7, TRMT10C, RABL2B, MRPL58, MAGEF1, DDX11, CLIP3, BAG3, PNPT1, TBR1, AP3S1, CDC25A, MYO10, TSPAN2, RNF19B, CRIM1, PAPSS2, UTP18, TMEM47, TMEM158, RPF2, E2F1, TCP11L2, NAGPA, THRA, ANGPTL4, SFXN5, TES, CEP89, LRP12, ZNF121, CASTOR1, CACNA1E, MYC, PARP14, CPTP, WDR37, EMP3, SEL1L3, APBB2, HYCC1, COTL1, IFITM1, ELMOD2, PFKL, POLE4, RSPH3, MYLK, CAB39L, SUMF1, DCBLD1, NEK6, CDKN2D, CHCHD7, ZNF699, RAB15, DDX55, IFI35, DUSP1, GABARAPL1, PTGDS, PLPP2, STARD13, SEMA5A, PERP, NID2, USP16, LAMB2, WIPF2, TSPAN5, MRPL3, SLC1A1, ARHGEF6, ANXA1, MT1E, XRCC2, SERPINI1, PEAK1, HMGA2, OSBPL10, ACCS, SEC14L2, FBXO44, NOL8, ALS2, ADAMTS12, CNTNAP3, SYNJ2, PLPP3, ACSL4, PRXL2B, PHB2, ZBTB10, PHF13, CKS1B, FGF2, IL17D, CCT8, HNRNPU, ANKFY1, H2BC17, ELK4, NOL11, MELK, GFAP, PLEKHA2, NOP56, MAN2B2, MAP3K5, WDR75, KHDRBS2, SLC6A17, TOMM22, YIF1B, TNFRSF25, IGIP, MSH2, TMEM131, NTRK2, TTF2, GRB10, DAB1, METTL18, CCT3, CCDC107, SMARCD3, PLCXD2, SAMTOR, RUVBL1, GJA1, ADAM19, IKBKG, LARP6, SYS1, ARSB, TK2, INPP5A, SLC4A3, EXOSC8, CDH13, DUSP23, FAM107A, TUBA4A, GPR176, CEMIP2, POFUT4, ACO1, TNFAIP2, AIMP2, UTRN, ARID5B, IFFO2, COX7B, MTCL2, AZIN2, ZGRF1, AP2A1, CMPK1, RARB, DAPK3, SOX9, KIF18B, DKK3, ASAP2, CDK14, PHACTR2, WFS1, HAPSTR1, ISG15, POLR1B, ARSJ, CRAT, RAB9A, SPTBN1, R3HDM1, SEC31B, GDPD5, RAB27A, PLBD2, GSDMD, CD59, RBM34, ASPSCR1, NFIC, FRG1, DISP1, MSRB3, STAG2, RPA3, SRFBP1, SIDT2, ERMAP, MAP7D1, KIAA0513, DDX21, GAD1, DNAJC15, CEP104, TP53INP2, FMNL1, COG7, CHST11, FADS3, NR2C2, ARMH3, TM2D2, BMAL2, U2SURP, GFM2, DHRS1, POLA1, ST3GAL3, GPM6A, MAML2, TNIP1, TXNDC11, MCM5, TSPAN14, DNAJB1, TNS2, SINHCAF, RBMS1, ELMOD1, NRIP3, CHD1, TMEM209, SRSF1, TRA2B, MEGF6, CCDC47, GPRC5B, MRTFB, SSH1, FAM199X, ATF7, FGD1, AIG1, CITED2, SH3RF1, SLC35E4, RHBDF1, UBE2C, KSR1, TMCC3, RCAN1, CCDC59, PTP4A1, EPHA2, NRBP2, CCDC186, PPIG, KRT8, RASSF7, PVR, RAB5B, DCTN3, ARHGAP1, SYNPO, MYO5A, SLC10A3, NDST1, MCM10, RIOK1, TDRD7, NUDCD1, ITGA5, TOP6BL, MDK, CDC6, LACTB, NBEAL1, ARL15, ACP1, AGO4, ADAM12, MAN2A1, PYGL, H2AC25, VOPP1, MAN1B1, FCHO2, CABLES2, S100A10, POGLUT1, L3HYPDH, MIX23, NCBP2, CD44, SRSF2, CACNB3, LIMK1, ASPM, NT5C, MOB3A, ANOS1, GORASP1, TRIM5, POLD4, STYX, FZD1, EVC, CORO2B, URB2, MBD2, SPACA9, THAP12, STAT6, ZFP36L1, BCAN, STMN3, ING2, CHCHD3, SDC4, ATP8B1, KITLG, REPIN1, PLK3, MAP3K6, LARP7, NDUFB9, TBC1D9B, AVPI1, CLMB, IFNAR1, DYNC2I1, ZNF236, XPO5, TSPAN4, SNRPB, MEF2C, E2F6, ARL3, BRIX1, RASA1, ZBTB4, VAMP5, NMD3, RIN1, SLC9A7, SMPD1, SDHAF3, COL1A1, JAK2, PPP1R3C, ZBTB35, B4GALT1, BNIP3L, ACTA2, FLYWCH1, NCDN, SERTAD1, SEC14L1, MNMIP1, CIB1, HOPX, GSN, GINM1, CENPA, AGT, AKAP7, LMO7, ACTL6A, ACAA2, HBEGF, RRBP1, CSRP1, GDF6, DYNLL1, RUBCN, RASA3, LUC7L3, SNTB1, FAT4, UNC93B1, FLII, TMBIM1, BRINP3, PCDH7, SCYL1, LHX2, ARHGEF39, MICAL2, RABGEF1, TIMELESS, PLCE1, NFKB2, ATP5MC2, BMPR2, MYL9, TRHDE, MTIF2, UACA, MAST2, CTDNEP1, IGFBP7, AGRN, SUV39H2, PLPPR2, OPHN1, INF2, FZD8, DGKA, RETREG1, HADHA, FAM3C, TRIP6, RASGRF2, EFHD2, SLC41A2, ERAP1, CPEB2, COG2, HIPK3, YAE1, COL4A5, RANGAP1, CLTB, ESF1, SMAD3, ADAMTS10, WDR53, PCDHGA11, DAP, UPRT, TOLLIP, LHPP, GAS6, FOXG1, NEUROD6, RSL1D1, RANBP2, SAT1, ABCB9, KIAA1586, COL7A1, WDR20, LRFN5, ZFAND5, CMTM4, LDAH, PPP3R1, SLC25A13, TMEM97, WDFY3, PHF24, RALB, ATP13A2, VPS9D1, GRIN2B, CEBPZ, RAB40C, AHDC1, PON2, PMEPA1, SLA, NAV1, HSBP1L1, GFPT2, FAM161B, DLG4, PLAGL1, RAB22A, MAD2L1, SANBR, AFAP1L1, ZHX3, HBA2, ATG2A, ESCO2, FLAD1, TBC1D2, SEC24B, SGMS1, TNFRSF12A, MTMR3, DMPK, TMEM121, WDR44, PRIM1, SORBS3, AGPAT3, KIF15, RBM24, RIMS1, PLEKHO2, GLIPR1, TPST2, DRAXIN, NTN4, NT5DC3, S100A16, EOLA1, WDR7, PGM2L1, ANP32E, SMG6, GPNMB, CTSH, NAV2, AP2B1, PLAUR, FEN1, AFAP1, PLXNA3, HIF1AN, SMG1, MAP4, SKP1, ZNF436, TSEN54, TMCC2, NHERF2, MT1X, ZNF141, BLVRB, BCKDK, FXYD5, LGALS8, PITPNM2, ACOX3, DSG2, ZNF319, CAPZB, MTCH1, MRPS21, SLC41A3, DOCK3, SEMA4B, ARL4A, RTL8C, GSTM1, IKBKB, C12orf75, ACKR3, CRYM, H2AC21, EXT1, PHF3, TMEM63B, FSTL3, RRAGC, CALM3, BCR, IQCE, MMP14, NDRG1, NEDD9, MN1, PLK4, FBLIM1, B9D2, ERCC6, ECM1, PTRH2, LUZP2, HECTD3, OXTR, FADS1, PPP1R21, ANKRD52, TMEM163, AFF3, MAPK14, TBC1D9, PCDHGC3, LSM11, HSPB8, EIF3H, ALKBH2, RAPH1, HSD17B10, SLC35D1, DCAF13, TROAP, BRIP1, LAPTM4B, PLEKHG5, DNAJB2, MCUB, KIFBP, SIRT2, NCEH1, ZNF146, KDELR3, FMN2, LTBR, CTSK, TMEM184B, P4HA2, ARSK, PHLDB2, FBXL2, MBLAC1, CCDC80, BBS9, BCAR3, TPM1, PNPLA3, TGM2, SEMA6B, SLC25A12, TCEAL3, GPR135, FBN2, NCOA3, EHBP1L1, FN1, LRR1, LCOR, TAB2, GABBR2, MAST4, RBM39, RNF215, FUZ, DHRS3, ACTR1A, ZFYVE26, YPEL3, FBXO42, ZNF524, INPP4B, SELENON, SEMA7A, KIF21B, RAB32, NOVA1, SH3GL2, CBX8, NUDT5, CCDC85A, CSF1, DNAJA4, ESYT2, ADORA1, EPG5, AXL, EXOSC9, KIAA0319, GPX8, TMEM63A, RRM2, LIMD2, DVL1, CD82, DTL, KLHL21, RFLNB, UBE2J1, STK32B, CST3, ITGA7, DSTN, PAK1, EFCAB14, TUFT1, RNF11, PMM1, SPRYD7, SQSTM1, FZD4, TTC7A, MIOS, PPP3CC, TSC22D1, RFC4, DRAP1, PTPRE, H2BC18, NMRK1, ARRDC1, BNIP3, ITGA3, BOK, SIK2, KCTD11, SLC25A42, SPHK1, TIAM2, TGFBR2, ABL2, FHIP1B, GPRC5C, OTUD4, LDHB, THOC2, CHAF1A, RAB3B, SNX29, MYOF, ERC1, ZFYVE21, CCNB1, CENPV, TIPARP, TNS3, UNG, MGLL, SNTA1, ACTB, SPRYD3, DMTN, GRM5, MT3, PICALM, KCNN4, PNPLA6, PATJ, TNFRSF10D, GFRA1, PSD2, MAPK9, KATNIP, TACO1, ST6GALNAC6, IFNAR2, TMEM234, MXRA8, PAXBP1, PDXK, EXO1, GADD45B, WHAMM, ZER1, SCD5, NECTIN2, CASP4, HDAC11, DMD, MREG, CHST7, CARMIL1, TALDO1, MEAK7, TIPE1, UBXN8, CEP152, SYT16, RPL38, TESK1, MTMR12, CCND2, SNX12, RSU1, LAMA4, SERINC3, DSN1, SHISA2, DOK5, COL12A1, CBS, GPR137B, ZNFX1, SNCA, GNL3, ADAM23, SF3B1, MATR3, USP35, VCL, CDC42EP1, UBE2H, ANKRD37, VPS13D, RNF24, NAGK, CCDC150, DLG1, NUAK1, KCTD13, COL5A2, RIGI, NEDD4L, SPECC1, GTF3C3, PSAP, ECT2, RIPOR1, PIP5K1C, TPP1, GRIA1, WTIP, DGKZ, TRNP1, IFITM3, EPS8, WNT5B, SEMA3F, DOCK9, ACTN4, EXOC6B, TCF7L2, FAM168A, OTUD1, GNA11, H3C2, TFPI, CPSF3, AAK1, VRK2, DNAAF2, CDC45, THBS1, H2AC11, GAS7, SPOCK1, DNAJC5, FBN1, EPHB6, CHMP4B, SH3KBP1, PRC1, STX4, GLRB, PLA2G15, SRGAP2, HPS1, AMOTL2, PLP1, H3C13, USP54, NHSL3, BICRAL, SHB, ACAA1, SQLE, PTPRJ, FOSL2, PLIN3, TBC1D12, ECE1, NUMBL, SLC18B1, CAMK2N1, BTRC, MSH6, HES1, MCM8, UTP23, TNKS2, ABTB1, SCG5, CENPQ, DHFR, BACE1, PIK3CB, ALG5, ME3, PITPNM1, SLC9A6, PHF14, CFH, FHIP2A, DUSP22, BRD3OS, UBTD1, IGFBP3, COPZ2, SPAG1, DNTTIP2, FAP, DUS1L, PALLD, CPNE7, MTM1, SAMD8, PNN, TBC1D19, PCDHGC4, WWC2, ZEB2, NMT2, CHD3, TSEN15, TSC22D2, SRSF6, ELMOD3, CDK17, EPHA3, SLC2A3, CCDC92, FBXO32, OARD1, RUSC2, CLOCK, EPB41L2, NUP42, CASP8AP2, EXD3, INHBA, WBP1L, CTXN1, SMIM3, PCDHB13, FIGNL1, ESPL1, METTL2A, IRS1, SHISA4, MPHOSPH10, TICAM1, ARFGAP3, SRSF3, KLHL36, PPDPF, KCTD21, ATXN1, ARHGAP18, PCDHA6, AMER2, ITGB3BP, VAMP2, ARF3, RFC3, CCN2, NDEL1, HNRNPH1, CREB3, DIXDC1, FAAP20, LRFN4, CDK16, DOP1B, ENDOD1, PCDHGA9, ARHGAP23, YAP1, PSMA4, PTPRF, USP53, TYW1, HACD2, SDCBP, NOP58, WDR74, ERRFI1, ACTR10, ALAD, NECTIN3, UPP1, PGRMC2, EGLN1, TLE3, KLHL2, MTBP, LIF, OGA, GATAD2A, FEM1C, ADORA2B, MLC1, SRPX, NPTN, COL4A1, LRIG1, TOMM20, TBC1D1, CRYAB, SYNPR, G0S2, FLRT2, SH3BGRL3, MASTL, TRIM24, PCNA, NOTCH2, ABHD17C, H2BC11, ARHGDIB, PALMD, SERAC1, PDE4DIP, H4C12, HERC3, EPHB2, CACNA1C, KIAA1549L, NR2F2, BUB1B, CENPU, BCL2L1, SH3GLB2, PARP1, SUPT16H, KAT2B, MTHFD2, DARS2, NF2, ARFGEF3, SLC30A4, CNN2, CTNNBIP1, PRMT2, TOP2A, CLBA1, CAV1, SLC6A9, IER5L, AIFM2, TRIO, XRN2, RPS6KA4, MYO16, RBBP8, NUSAP1, WDTC1, NUP155, KCTD15, S100A13, COMT, KIF3B, ZNF664, NFIA, HOOK3, CCBE1, RAP2B, ABI1, SYNE1, QKI, CDKL1, DDX20, DKC1, SRR, PXK, ITGA11, THAP3, PBK, RAB31, RASGEF1C, DNAJC2, NAT9, LOX, PARVA, HIVEP2, DNAJB12, H2AC13, QPRT, DDX39A, EMP1, PLAU, TOPBP1, COL11A1, WWC1, DEPP1, ARHGAP11A, PRDM8, POLR2A, PRELID3B, CSRNP1, KIRREL1, PID1, ACYP2, PYCR1, AIMP1, PIEZO1, HSPA9, RAB11FIP5, CPA4, ADGRG1, H3C12, BCAS4, ATOSB, MAPKBP1, CAP2, PRPF40A, UBE2T, WSB2, SLC35C1, ZWINT, EVI5L, HGSNAT, TPR, CSPG5, SLC6A1, DSEL, BTBD6, MAK16, AK4, AMIGO2, NUP133, SLC25A28, PML, BCL9L, CCNB1IP1, COL8A1, CALB2, UBE2A, BIRC5, TRIM32, TPM2, CKB, RRAS, EVI5, MGAT1, MCU, LGR4, LRP1, CCL2, CSMD2, SOCS3, CHIC2, CDCA5, UBASH3B, TEDC2, MOK, HBB, CFL1, XKR4, PEX10, EFEMP2, FNDC4, ZDHHC23, MRPL21, TAGLN, PRICKLE2, FHL3, PLCD3, PMAIP1, TOB2, PIM2, NGF, PDPK1, ATP6V0C, TGFB2, TRPC4, SRGAP1, CARD10, CHST3, ANO10, GAS2L1, S1PR3, RSL24D1, BRCA2, POLG2, TBC1D25, EPHX1, NPR3, TAOK2, SLC16A2, BMAL1, GMNN, ARMH4, VASN, NT5E, MCM6, SOCS4, TMEM245, FAM114A1, SHANK2, WWTR1, SOX8, CBY1, PORCN, KCNMA1, RASAL2, UBL3, LUZP1, MME, DHX9, MYO18A, CSGALNACT2, LYPD1, SNN, PEA15, SMTN, NEGR1, HECA, DUSP18, MPRIP, ORAI3, COIL, PNMA1, TMEM33, SLFN5, PDP1, RNPEPL1, LAMP2, CAPN5, CDYL2, SLC38A6, KAT6B, RFC1, PHLPP1, SLC5A6, KNTC1, ETV6, CENPH, ZCCHC24, FBRS, MACF1, CHRDL1, CCT5, ZYX, NAV3, BCAS2, PACS1, NIPAL3, SMOX, CMIP, STOML2, DLX1, PRR16, ZFAT, STX12, BHLHE40, S1PR1, PDE1C, CGNL1, HMGB2, SMAGP, PDGFA, RAB14, GNG11, SMARCD2, SHTN1, LIN9, MCM7, MYADM, DLG5, DUSP5, C1orf216, CHEK2, SRSF7, ZC3H15, BMS1, PAICS, FMNL3, LASP1, AHNAK2, RNF141, UBA2, CDK2AP2, TECPR2, KIF1C, MAPK1, PXN, SHFL, ATP2B4, CHD4, BEX5, VANGL1, OSTF1, DIP2C, REEP5, TASOR2, SIKE1, DCAF6, MEGF9, SGPP1, PODXL, IDS, TFE3, PPM1M, ETS1, TRIM62, PLAAT3, HEG1, IFITM2, EDIL3, NACC2, PLEKHF2, NEURL1B, MTF1, CYP1B1, ILF2, PKP4, NEUROD2, MSI2, PPM1H, SPSB1, SGK1, FAM111A, TGS1, METAP2, CARNMT1, ARLN, ZNF706, ATP6V1H, LPCAT2, PPP3CB, H2BC26, GNAL, PENK, FRMD4A, GBF1, APOLD1, LTBP3, SSB, ACTG1, TMA16, STOML1, MAP2K3, SLC8B1, KCNK2, IGF2BP2, HEBP1, PCGF5, MGST1, H2AC12, ABHD2, H4C8, SLC27A1, STC1, PITRM1, PAWR, AP1S3, VCPIP1, NALCN, ADAMTSL1, URI1, PRKAG2, EIF2A, CLSTN2, YWHAH, PROCR, CD99L2, CHRNB1, ZNF827, LRATD2, SNPH, TFAM, TARS1, EPHA5, ZNF711, TDG, CORO1C, HMOX1, BAZ1A, RAP1GDS1, H2AC17, SLC25A30, DYNC1H1, LPIN2, KATNAL1, TSC22D4, WDR3, INPP1, FBXL5, COL1A2, SECISBP2L, MIEF2, HAND2, LGALS3, ABHD8, RPL7L1, MET, MACIR, CAMTA2, MATN2, EGFL7, LY6H, PDE5A, CDH10, MRPL32, FUCA1, FGFRL1, FZR1, PPAT, SSH3, MCM3, STARD5, MTNAP1, MID1, BTBD8, SLC44A2, ITPKB, LAP3, KIFC3, JADE2, VPS26A, TCTN2, NPC1, DACT1, SPINT2, ARHGEF26, BTBD9, NIFK, OPA1, FUT8, SUFU, TM4SF1, TTLL5, EPHB4, ANKRD50, CRYL1, TNFRSF1A, RASSF1, VTI1A, FOSL1, CLN6, COMMD7, MOB3C, CDH4, POC5, SNRPD1, TNS1, C1R, MEF2A, CAVIN1, CBX3, RCAN3, DGKQ, RNF10, ADD1, EVA1A, RCL1, TMEM44, CDCA7, GTPBP4, PLPP4, CAV2, RAB2A, LOXL2, DAG1, STUM, ATAD2, PIAS3, HEXIM1, CEBPG, HSPD1, LRP10, SERTAD2, CFLAR, HECW2, GNPTAB, GPRC5A, AEN, CERCAM, NFIX, MPPED1, SATB2, PTK2B, PPP2R2D, BIRC2, RERE, ATP1A2, MTMR1, FGF12, ARSA, WWP1, SPTAN1, FOXP1, CDH6, HTR7, CAPN1, LAPTM5, PUS3, TCEAL1, TRIM8, ETAA1, MRPL47, CBX2, NR3C1, DENND3, EML4, NLGN1, SOWAHC, CYBRD1, PRKD1, HK1, YWHAZ, PRSS23, ANKRD1, KLF6, THSD4, HES4, RRAS2, NTM, CCNB2, DPY19L2, IL13RA1, GCNT2, TNK2, AMPH, DHODH, RNF168, HP1BP3, TGFBI, TGFB1, GNB1, ADGRG6, CPLANE2, GNAI2, IGSF21, PLK2, MRTFA, SMIM14, STX5, ALYREF, LPP, SH3RF3, COA1, FABP7, NR2F1, RPL36A, ARL4C, CYRIA, ZBTB47, EFEMP1, SIRPA, MYH9, EMC1, FGF1, MYO1E, XYLT1, CENPF, PHKB, PPP2R5A, SKP2, RSRC1, YBX3, MICALL2, GBE1, GLTP, PTPRM, CCDC9B, NCAPG, LPXN, PDGFC, TRIM68, DLGAP4, INSYN2B, SEMA3C, SPP1, AJUBA, CSPG4, NPTXR, RHOC, TBC1D2B, FGFR3, PTPN14, ABHD4, PHLPP2, PPIC, IQCB1, RPL6, TWF2, H3C4, AP5B1, CTSD, ARHGAP33, MAFK, UGCG, ITPR3, PTPRZ1, ABCA1, TMEM240
Column: Table2.xlsx-Table_S1_Diff_genes_in_cell_lin-SYMBOL

Paper: PMC10070980 (part 2 of 2)
